Source: Rummagene, which extracts columns of genes from supplementary tables. Genes are given as human symbols even where the study used another organism, and not in the table's order.

Genes (14): FGF8 ALB HHEX KAT6B NKX2-6 PTH1R ALMS1 DIO2 PTRH2 SERPINA7 DIO1 RYR2 SLC30A10 NKX2-3
Column: EC-20-0411.nxml--Classification
Caption: Clinical characteristics and details of patients with genetic variants are summarized in **Table 3**  Clinical characteristics and details of patients with genetic variants (n = 45)DUOX2c.1588A>T (p.Lys530Ter)DUOXA2c.604G>A (p.Ala202Thr)TGTPOc.670_672delGAC (p.Asp224del)SLC5A5TSHRc.545+5G>Tc.1960A>T (p.Ile654Phe)PAX8

Genes (37): SLC5A5 TG TPO MC2R TSHB SLC26A4 DUOXA2 PDE4D TBL1X TBX1 SOX3 GLIS3 LHX3 IRS4 PRKAR1A PROP1 HESX1 TBC1D24 NKX2-5 KCNJ10 LHX4 GNAS IYD FOXE1 TSHR POU1F1 NKX2-1 DUOX2 PAX8 FOXI1 TRAPPC9 OTX2 JAG1 MRAP TTR TXNRD2 TRHR
Column: EC-20-0411.nxml--Genes

Genes (7): SLC5A5 DUOX2 DUOXA2 PAX8 TG TSHR TPO
Column: EC-20-0411.nxml--Unnamed_8

Paper: PMC7774760
